Gene lists read by software from the paper's tables and supplementary files (Rummagene). Names were converted to human gene symbols, whatever the organism studied; row order is not kept.

Genes (6): CYP2C9, CYP2C19, CYP3A4, CYP3A5, CYP2B6, CYP2D6
Column: v1.xml-Table_2-Gene

Genes (8): NTRK2, DRD2, ANKK1, BDNF, OPRD1, KCNJ6, OPRM1, POR
Column: v1.xml-Table_3-Gene

Genes (14): SLC6A3, KCNJ6, OPRK1, ARRB2, OPRM1, MYOCD, UGT2B7, BDNF, GRM6, ALDH5A1, DRD2, CDH2, CYP2D6, OPRD1
Column: v1.xml-Table_4-Gene

Genes (7): OPRK1, KCNH2, CYP3A4, CYP2B6, OPRM1, OPRD1, CYP2C19
Column: v1.xml-Table_5-Gene

Paper: PMC5935553
